Gene lists read by software from the paper's tables and supplementary files (Rummagene). Names were converted to human gene symbols, whatever the organism studied; row order is not kept.

Genes (12): CADM1, CD82, CRYBG1, DENND2B, IL24, KLF6, MMP11, RECK, SDCBP, ST13, ST14, ST7
Column: 439_2025_2796_MOESM4_ESM.xlsx-ST_index-Table_Number

Genes (509): ABCA1, ABCA4, ABCA8, ABCB1, ABCB4, ABCB5, ABCB6, ABCC1, ABCC10, ABCC2, ABCG8, ACACB, ACSF3, ACSM2B, ACTL7A, ACTR5, ACTRT3, ADAM9, ADAMTS6, ADAMTS7, ADCY6, ADGRV1, ADH1B, ADIPOQ, ADSL, AEBP1, AFG2B, AFG3L2, AFP, AIRE, AK7, ALDH7A1, ALDOB, ALK, ALPG, ALPP, ALX1, AMBRA1, AMPD1, AMY2B, ANGPTL7, APC, AQP1, AQP10, AQR, AR, ARAP3, ARSK, ASB10, ASCC3, ASH1L, ASL, ATAD3C, ATP10B, ATP12A, ATP1A4, ATP2A3, ATP2B2, ATP2C2, ATP5F1A, ATP7B, ATP8B4, AURKC, AXL, BBS12, BBS9, BBX, BCHE, BCO1, BCO2, BDH1, BMPR1B, BMPR2, BOC, BRCA2, C17orf107, C8A, C9, CACNA1C, CACNA1D, CACNA1G, CACNB1, CAPN11, CAPN12, CAPN15, CAPN8, CARNS1, CCN6, CCR5, CDAN1, CELA3B, CENPE, CENPF, CES5A, CFAP251, CFAP70, CFTR, CHD1L, CHD8, CHEK2, CHM, CHRNA3, CHRNA4, CHRNB4, CHRND, CHRNE, CHST3, CLCN1, CLDN3, CLIC5, CLVS1, CNGB1, COL11A2, COL12A1, COL15A1, COL16A1, COL21A1, COL25A1, COL9A3, COLEC10, COLEC12, COLGALT1, CP, CPAP, CPOX, CRB2, CREB3, CRELD1, CRISPLD2, CRLF1, CROT, CRYBA2, CRYBB2, CSF3R, CTC1, CTH, CTSB, CUX2, CYP7B1, DBH, DCLK2, DCT, DCXR, DDR2, DEPDC1, DGKD, DGKZ, DGUOK, DHCR24, DHODH, DHRS7, DIAPH3, DISP3, DMBX1, DPYD, DSP, DUOX1, DUOX2, DUSP28, DYSF, EHBP1L1, EIF2B3, EMP1, EP400, ERCC2, ESR2, ESYT3, EXOC6B, EYA1, EYA4, EYS, FAH, FAN1, FDFT1, FGF6, FGFR3, FIBCD1, FIGNL1, FLG, FLNA, FLNB, FLNC, FLOT2, FOXB2, FOXM1, FOXN1, FOXRED1, FRMD3, FSTL4, GANC, GAPVD1, GBE1, GDF9, GHSR, GJB5, GJB6, GJC2, GJD4, GLB1L3, GLDC, GLUD1, GNA14, GNRHR, GPRC6A, GSR, H6PD, HADH, HADHA, HAX1, HCN3, HEXB, HKDC1, HLX, HMGCS2, HMX2, HOXB1, HOXC12, HOXC4, HOXD10, HPR, HSD3B7, HSPA1L, HSPB2, HSPB6, HTR3A, HTRA2, HYCC1, IKBKG, IL10RA, INA, INSRR, IQGAP1, IQGAP2, IRAK3, ITGA2, ITGB4, ITGB5, ITGBL1, ITIH3, ITPR3, JAG1, KCND3, KCNE2, KCNG4, KCNH3, KCNH6, KCNJ14, KLHL1, KLHL10, KLHL38, KMT2B, KPTN, KRT12, KRT13, KRT15, KRT33B, KRT38, KRT6B, KRT81, KRT82, KRT84, L1CAM, L2HGDH, L3MBTL3, LAMA2, LDLRAD3, LHX8, LIM2, LMNA, LPCAT1, LPCAT2, LPIN3, LRCH1, LRP1B, LRP2, LRRN4, M1AP, MAG, MAP3K10, MAT1A, MEFV, MEGF10, MEIS2, MET, MFAP3L, MFHAS1, MFSD12, MGAM, MICAL2, MITF, MKS1, MLC1, MLH1, MMAB, MOCS1, MPEG1, MPO, MRI1, MRPS9, MSH2, MSH3, MSH6, MTMR3, MTMR4, MTNR1B, MTO1, MUTYH, MXD3, MYL6B, MYO18A, MYO18B, MYO1C, MYO1E, MYO7A, MYO9A, MYO9B, MYOC, NBAS, NBR1, NCOA1, NDUFA10, NDUFA8, NDUFS2, NEB, NECTIN2, NELL2, NEU2, NEU3, NEU4, NIPAL4, NOTCH1, NOX3, NPC1, NPHP1, NPHP3, NR0B2, NR1H4, NR2F6, NR3C2, NRP2, NUBPL, OBSCN, ODAD2, OGDHL, OXTR, PAH, PAMR1, PAX7, PCK2, PDE6C, PDHA2, PDPR, PEX1, PEX2, PFN1, PHKA2, PHKB, PIK3R5, PKHD1L1, PKLR, PLA1A, PLA2G15, PLAT, PLG, PLOD1, PMP22, PMS2, PNLIPRP1, POLG, POSTN, PRKAG3, PROK2, PRRG2, PRSS12, PRSS27, PRSS35, PRSS37, PTPN23, PTPRT, PYCR3, PYGL, PYGM, RAC2, RAD50, RAG2, RARS1, RC3H1, RDH13, RET, RGMB, RIGI, RLN3, RNASEH2B, ROR2, ROS1, RPE65, RRM2B, RSPO2, RYR2, RYR3, SACS, SARDH, SCN10A, SCN11A, SCN1A, SCN2A, SCN5A, SCN7A, SCN9A, SDR9C7, SEC23A, SERPINA1, SERPINB2, SERPIND1, SGCB, SGCD, SGSH, SI, SIPA1L2, SIX6, SLC13A5, SLC25A42, SLC26A2, SLC26A9, SLC39A4, SLC3A1, SLC3A2, SLC45A1, SLC5A1, SLC5A10, SLC7A9, SMAD9, SMPD1, SORD, SOST, SPATA13, SPG7, SPR, SRF, SRR, STAB1, STAB2, STAR, STT3B, SUOX, SURF1, SVEP1, SYNJ1, TAP1, TAS1R3, TBX19, TBX21, TBX3, TBX5, TCF15, TCF23, TCF7L1, TCFL5, TELO2, TENM2, TEP1, TFAP2E, TGM5, TMEM236, TMPRSS15, TMPRSS5, TMPRSS6, TMPRSS9, TNC, TNFRSF13B, TNS2, TNXB, TPCN2, TRANK1, TRMT1, TRPM1, TRPV1, TSC2, TSHZ3, TSPOAP1, TTC21A, TTC28, TUB, TUBB6, TUBG1, TYK2, TYR, UPB1, UPP2, USP45, VIT, VNN2, VWF, WASHC4, WASHC5, WDR38, WDR5B, WFS1, XPC, ZBTB39, ZEB2, ZGRF1, ZNF436, ZNF570, ZNRF3, ZRANB3, ZSCAN10, ZSWIM2, ZZEF1
Column: 439_2025_2796_MOESM4_ESM.xlsx-ST2-Unnamed_7

Genes (22): ATP12A, C9, CACNA1D, CACNA1G, CFTR, CLDN3, CNGB1, CP, CTC1, CTH, FLNC, FOXM1, KRT12, LRP1B, LRP2, MUTYH, PLG, PYGL, SCN10A, SLC7A9, SPG7, TAP1
Column: 439_2025_2796_MOESM4_ESM.xlsx-ST9-Supplementary_Table_9_Genes_with_high_impact_variants_in_at_least_three_Discovery_individuals

Paper: PMC12738642
